Paper: PMC12866682
Gene lists read by software from the paper's tables and supplementary files (Rummagene). Names were converted to human gene symbols, whatever the organism studied; row order is not kept.

Column: ADVS-13-e08938-s001.docx-1-Gene_Name
Genes (22): H2BC21 HBD H4C1 H2BC11 H2BC17 CTSG PRG2 H2BC12L H2BC15 LGALS7 DEFA1 PRTN3 H2BC4 H2BC18 H2BC5 EPB41 H2BC3 H2BC9 MPO H2BC12 AZU1 H2BC14
